Paper: PMC7769812
Source: Rummagene, which extracts columns of genes from supplementary tables. Genes are given as human symbols even where the study used another organism, and not in the table's order.

Column: Data_Sheet_1.docx-5-Gene
Caption: al., 2009; Churchward-Venne et al., 2020. Detailed composition of the diets is presented in **Supplementary Table 1**  Click here for additional data file
Genes (12): CBS CDO1 CSAD CTH GCLC GCLM GSS MAT2A MAT2B MTR SLC3A2 SLC7A5
